Paper: PMC9897926
Source: Rummagene, which extracts columns of genes from supplementary tables. Genes are given as human symbols even where the study used another organism, and not in the table's order.

Column: JIR2023-3274467.nxml--Gene
Caption: 7500 real-time PCR system (Applied Biosystems, USA). Sequences of primers are as shown in **Table 1**  Primer sequences used for RT-qPCRSMEA5APLXNB3SEMA3ASEMA3BSEMA3CSEMA3DSEMA3ESEMA3FSEMA3GSEMA5BPLXNA1PLXNA2PLXNA3PLXNA4PLXNB1PLXNB2GLUT1HK2LDHAPKMGPI1PFKLALDOATPI1GAPDHPGK2PGAM2ENO1
Genes (27): ALDOA, ENO1, GAPDH, HK2, LDHA, PFKL, PGAM2, PGK2, PIGQ, PKM, PLXNA1, PLXNA2, PLXNA3, PLXNA4, PLXNB1, PLXNB2, PLXNB3, SEMA3A, SEMA3B, SEMA3C, SEMA3D, SEMA3E, SEMA3F, SEMA3G, SEMA5B, SLC2A1, TPI1
